Paper: PMC4431592
Source: Rummagene, which extracts columns of genes from supplementary tables. Genes are given as human symbols even where the study used another organism, and not in the table's order.

Column: v1.xml-Table_5-Kinase
Genes (8): CLK2, CSF1R, FLT3, GAK, KIT, MAP2K5, PDGFRA, PDGFRB
